Paper: PMC11310455
Source: Rummagene, which extracts columns of genes from supplementary tables. Genes are given as human symbols even where the study used another organism, and not in the table's order.

Column: btae461_supplementary_data.docx-1-TFs; btae461_supplementary_data.docx-2-TFs; btae461_supplementary_data.docx-4-TFs; btae461_supplementary_data.docx-5-TFs; btae461_supplementary_data.docx-6-TFs; and 1 more
Genes (184): AR, ASCL1, ATF2, ATF4, BACH2, BATF, BATF3, BHLHE22, CDX2, CEBPA, CEBPB, CEBPD, CEBPG, CREB1, CREM, CTCFL, DUX4, E2F1, E2F4, E2F6, EBF1, EBF3, EGR1, EHF, ELF1, ELF3, ELK4, ESR2, ETV1, FLI1, FOS, FOSL1, FOSL2, FOXA1, FOXA2, FOXA3, FOXH1, FOXK1, FOXK2, FOXP2, GABPA, GATA1, GATA2, GATA3, GATA4, GATA6, GRHL2, HAND2, HIF1A, HLF, HNF4A, HNF4G, HOXB13, IKZF1, IRF1, JUN, JUNB, JUND, KLF15, KLF4, KLF5, KLF9, LHX2, MAFF, MAFK, MAX, MAZ, MEF2A, MEF2C, MEIS2, MITF, MXI1, MYB, MYC, MYCN, MYF5, MYOD1, MYOG, MZF1, NEUROD1, NEUROG2, NFIB, NFIC, NFIL3, NFKB1, NFYA, NFYB, NFYC, NKX2-2, NKX2-5, NR1H4, NR2F2, NR4A1, NRF1, ONECUT1, OSR2, OTX2, PAX5, PBX2, PBX3, PHOX2B, PKNOX1, POU2F2, POU2F3, POU5F1, PRDM1, RBPJ, RELB, RFX1, RFX2, RFX5, RUNX2, RUNX3, SCRT1, SCRT2, SIX1, SIX2, SNAI2, SOX10, SOX13, SOX2, SP1, SP2, SPIB, SRF, STAT1, STAT3, TCF12, TCF3, TCF4, TCF7, TCF7L2, TEAD1, TEAD2, TEAD4, TFAP2A, TFAP2C, TFDP1, TP53, TP63, TWIST1, USF1, USF2, YY1, YY2, ZBTB12, ZBTB14, ZBTB26, ZBTB33, ZBTB6, ZBTB7A, ZEB1, ZFP42, ZFP57, ZIM3, ZKSCAN1, ZKSCAN5, ZNF135, ZNF136, ZNF140, ZNF148, ZNF16, ZNF189, ZNF24, ZNF263, ZNF317, ZNF331, ZNF341, ZNF382, ZNF384, ZNF449, ZNF460, ZNF528, ZNF549, ZNF610, ZNF652, ZNF680, ZNF682, ZNF707, ZNF708, ZNF8, ZNF816, ZNF85, ZNF93

Column: btae461_supplementary_data.docx-10-TFs; btae461_supplementary_data.docx-11-Dataset
Genes (32): CDX2, CEBPA, CTCFL, E2F6, EBF1, EGR1, ELF1, FOSL1, FOXA1, FOXK2, GATA2, GATA6, GRHL2, HNF4A, HNF4G, JUNB, JUND, KLF4, KLF9, MAFF, MAFK, MEF2A, MITF, MXI1, NFYA, NFYB, NR4A1, PRDM1, TFAP2A, USF1, USF2, ZEB1

Column: btae461_supplementary_data.docx-12-Name
Genes (47): ASCL1, ATF2, BATF, BHLHE22, DUX4, EGR1, ELF1, ELF3, ELK4, ESR2, FOSL2, FOXA3, FOXK2, GABPA, GATA1, GRHL2, HIF1A, HNF4G, IKZF1, MEF2C, MEIS2, MYOD1, MYOG, NEUROD1, NEUROG2, NFIB, NFIL3, OSR2, PAX5, RFX2, SNAI2, SOX13, SOX2, SPIB, STAT3, TCF12, TCF4, TWIST1, YY1, ZBTB12, ZBTB6, ZNF140, ZNF449, ZNF549, ZNF652, ZNF680, ZNF682
